Paper: PMC10547198
Source: Rummagene, which extracts columns of genes from supplementary tables. Genes are given as human symbols even where the study used another organism, and not in the table's order.

Column: pone.0291978.s010.xlsx-mutations_cms_damaging_mut-Gene; pone.0291978.s008.xlsx-52de_novo_damaging_cms_variants-Gene_refGene
Caption: those scoring in the 10th percentile (low stereotypies). These gene lists are compiled in **S4 Table**  DNENRICH gene lists and results.See “S4 Table”. See S1 File for details of DNENRICH analysis and gene lists used. First tab contains input gene lists and information about their curation. Second tab contains the input mutation list for DNENRICH; each row represents a de novo damaging mutation in a pCMS proband. Third tab contains results output from DNENRICH. Significantly enriched gene sets are highlighted.(XLSX)  Click here for additional data file
Genes (50): ACACB, AGO4, ALG8, ANKRD39, ARVCF, ATP2B2, BBX, CCDC25, CENPP, COG8, COL21A1, CORO6, DDR1, DESI1, DLG5, DNAH6, DPPA5, FEZ2, GGCX, GLYR1, GRK2, GUCA1B, HDIP1, HERC1, ITSN1, KDM3B, KDM5B, LY9, MASP2, MRAS, NAV3, PHIP, PPP1R14C, PRRG4, RAB11FIP3, RHAG, RIPOR2, RRBP1, SLC7A7, TET3, TNFRSF10B, TRIM55, TRPM1, TRPV4, UVSSA, WNT5A, ZNF195, ZNF461, ZNF74, ZNF862

Column: pone.0291978.s008.xlsx-All_variants-Gene_refGene
Caption: higher rate in pCMS versus controls. Also see Fig 2. Variants are listed in **S2 Table**  Annotated de novo variants in pCMS and controls.See “S2 Table”. Detailed information on all high confidence de novo variants in cases and controls. These variants were annotated using ANNOVAR, based on RefSeq hg19 gene definitions. Column descriptions are provided in a separate tab of this file.(XLSX)  Click here for additional data file
Genes (820): A1CF, ABCA3, ABCC11, ABCG2, ABHD1, ABHD16B, ABTB2, ACACB, ACADVL, ACAN, ACCS, ACSF3, ACSL3, ACSM4, ACTL7B, ADA2, ADAD2, ADAM18, ADAM23, ADAMTS2, ADAMTSL4, ADARB2, ADAT1, ADCY2, ADGB, ADGRB3, ADGRE1, ADGRG4, ADPGK, ADRA2C, AGBL2, AGO4, AHNAK2, AIFM1, AKAP13, AKAP9, ALDH1B1, ALDH3A2, ALG8, ALK, AMMECR1, ANKFY1, ANKRD31, ANKRD39, ANKRD55, ANO6, ANO9, AP5Z1, APEX2, APMAP, APOL4, APPBP2, ARHGAP26, ARHGAP44, ARHGEF19, ARMH4, ARPC5L, ARRB1, ARVCF, ASCC3, ASXL1, ASXL2, ATG2A, ATL1, ATL3, ATOSA, ATP10B, ATP2B2, ATP5F1B, ATRX, ATXN2, B3GNT2, B4GALNT3, B4GALNT4, BBX, BCL7A, BIN3, BIRC6, BLTP1, BNIPL, BRD2, BRD8, BRF2, BSN, BTNL8, BYSL, C10orf53, C11orf16, C19orf47, C1R, C5, CA7, CA9, CACNA1E, CACNA1G, CACNB3, CALHM5, CAMK2B, CANT1, CAPN2, CAPRIN2, CBX5, CCDC112, CCDC171, CCDC191, CCDC25, CCDC27, CCDC83, CCNI2, CCNK, CD248, CD44, CDC7, CDH16, CDV3, CELF3, CELSR1, CENPP, CEP104, CERS2, CERS4, CFAP43, CFAP44, CFAP52, CFAP77, CFI, CHAT, CHD1, CHD3, CHD4, CHI3L1, CHID1, CHMP4A, CHPF, CHRM4, CHRNA9, CIT, CLASRP, CLDN15, CLDND1, CLEC17A, CLEC4F, CMYA5, CNGA1, CNOT4, CNTN6, CNTRL, COG7, COG8, COL12A1, COL14A1, COL16A1, COL17A1, COL21A1, COL27A1, COL4A3, COL4A4, COL6A5, COMMD1, COPG1, COQ8A, COQ8B, CORO6, CPA2, CPLANE1, CPO, CREBBP, CRIM1, CSDE1, CSNK1D, CSNK1G3, CSTF2T, CTNND2, CTSB, CTXN3, CUBN, CYLD, CYP27C1, CYRIA, CYTIP, DAB1, DAZAP2, DBF4, DBH, DBNL, DCC, DCST2, DDR1, DDX1, DEFB124, DEFB132, DENND4C, DESI1, DHDH, DHX15, DHX37, DIP2C, DISP1, DLG5, DLL1, DNAH17, DNAH6, DNASE1, DNMT1, DOCK1, DOCK4, DOP1B, DPAGT1, DPF3, DPP4, DPPA5, DRC7, DRD1, DSCAM, DSPP, DYNC1H1, EBI3, EDEM2, EHD1, EIF2AK4, EIF3A, EIF3H, EIF4ENIF1, EIF4G1, ELFN2, EML2, ENAM, ENPP5, EPB41L3, EPN2, EPPK1, EPS15L1, ESPNL, ESYT2, EVL, FAH, FAM114A2, FAM20C, FANCG, FARSA, FASTKD5, FAT4, FBLN2, FBXL18, FCGBP, FCMR, FCRL3, FER1L6, FEZ2, FEZF1, FGA, FGD5, FGR, FIP1L1, FLII, FLNC, FN1, FOXJ2, FOXK2, FPR3, FRYL, FUT1, GALNT17, GAPVD1, GARIN6, GASK1B, GDF9, GET4, GGCX, GLCCI1, GLIS1, GLP1R, GLS2, GLYAT, GLYR1, GMPPA, GMPR2, GNA13, GNPAT, GPBP1, GPC1, GPHA2, GPN3, GPR148, GPR179, GPR35, GPR82, GPRC6A, GRAMD4, GRK2, GRK4, GRK5, GRK6, GRM4, GTF2F1, GTF3C3, GUCA1B, H4C8, HABP2, HDC, HDIP1, HEG1, HEMGN, HERC1, HERC2, HHIPL1, HIVEP1, HKDC1, HMGB4, HMGCR, HNRNPAB, HNRNPD, HNRNPLL, HP1BP3, HPS5, HPSE, HSPG2, HTT, ID2, IGFN1, IGLON5, IGSF1, IGSF11, IL20RB, INPP5B, INPP5K, INPPL1, INSC, INSRR, IRAK1, IREB2, ITGAV, ITPA, ITPR1, ITPRIPL1, ITSN1, IZUMO4, JPH3, JRKL, KANK2, KANSL1L, KAT6A, KCNH1, KCNH6, KCNRG, KCNT1, KCP, KCTD14, KDM1B, KDM3B, KDM5B, KDM5C, KDM8, KIAA0753, KIAA1614, KIF24, KIF6, KLHL11, KLHL12, KMT2D, KMT5A, KRT26, KRT39, KRT75, KRT83, LAD1, LAMA1, LAP3, LCOR, LCTL, LGALS13, LGALS2, LGALS8, LGI1, LGR5, LIPC, LIPE, LLGL2, LMBRD1, LMTK3, LMX1A, LOXHD1, LPCAT3, LPP, LRP6, LRRC10, LRRC25, LRRC31, LRRK1, LRTOMT, LTBP4, LUC7L, LY9, LYRM4, LZTR1, MACF1, MADD, MAGEL2, MAGI1, MAGI3, MAP3K19, MAP4K4, MASP2, MBD1, MBD3, MCEMP1, MCM2, MED13, MINAR1, MIS18BP1, MITF, MLF2, MLLT3, MON2, MPDZ, MRAS, MRPL10, MRS2, MTF1, MTO1, MUC16, MUC17, MUC5B, MYBL2, MYBPC3, MYD88, MYH8, MYH9, MYLIP, MYO1A, MYO1B, MYO1C, MYO3B, MYO5A, MYOCD, MYOM2, NAA20, NAB2, NAGLU, NAGPA, NAP1L4, NAV3, NCAM1, NCKAP1L, NCOR2, NDUFA8, NDUFAF6, NECAB3, NEDD4, NEK4, NEK6, NELFB, NEUROD4, NFYC, NLGN4X, NLN, NLRP2, NME6, NOB1, NOL4L, NOP2, NPHP4, NTN3, NUBP1, ODF2L, OR10K2, OR10P1, OR1E2, OR1J2, OR2W3, OR4D9, OR5D18, OR5P3, OR6C75, OR6V1, OR8S1, OR9A2, ORC3, OSBPL3, OTOF, P2RX1, P2RX2, PABPC1L, PABPC4L, PARP12, PBX4, PBXIP1, PCDH20, PCM1, PCSK4, PCYOX1, PDCD4, PDCD6IP, PDE5A, PDE7A, PDE9A, PDGFB, PDS5A, PEX1, PFKM, PFKP, PGC, PGM3, PHC2, PHF10, PHF14, PHF7, PHF8, PHIP, PHKA2, PHLPP2, PIDD1, PIEZO1, PIK3C2A, PIK3C2B, PIK3R4, PITPNB, PITRM1, PLEKHA6, PLEKHD1, PLEKHG4B, PLPBP, PLXNA3, PLXNB1, PLXND1, PMEL, PNKP, PODXL, PODXL2, POGK, POLR1C, POLR3C, POT1, PPEF2, PPP1R14C, PPP1R3C, PRC1, PREX1, PREX2, PRKCB, PROKR2, PRPF8, PRRG4, PSD, PSEN2, PSMD3, PSME4, PTCD3, PTCH1, PTF1A, PTOV1, PTPN14, PTPN3, PTPRF, PTPRJ, PTPRM, PUSL1, R3HDM1, RAB11FIP3, RAB30, RAB3GAP2, RABGAP1, RAI1, RALGAPA1, RALGAPA2, RAMP3, RAPGEF4, RAPGEF6, RAPSN, RARA, RBBP8, RBM15, RECQL4, REG1A, RELN, RFX3, RGS5, RGS7, RHAG, RHBDF1, RIC8A, RIPOR2, RNF123, RNF213, RNF216, ROBO4, RPS6, RPS6KB2, RPTN, RRAGB, RRBP1, RTL3, RUFY1, RUSC2, SACS, SART3, SBF1, SCCPDH, SCMH1, SCN3A, SCNN1G, SCOC, SCP2, SCRIB, SEMA5B, SENP7, SEPTIN9, SESN2, SESN3, SETD7, SF3B1, SF3B3, SHANK2, SHCBP1, SHMT2, SHPRH, SHTN1, SIGLEC9, SIX2, SKA2, SLC11A2, SLC12A4, SLC13A2, SLC15A4, SLC15A5, SLC17A9, SLC23A1, SLC25A25, SLC25A26, SLC26A7, SLC2A1, SLC39A12, SLC39A5, SLC3A2, SLC4A8, SLC52A2, SLC5A3, SLC6A6, SLC7A7, SLC9A3, SLFN12, SLFN14, SLTM, SMAD5, SMARCAL1, SMC4, SMOX, SMURF1, SNAP91, SNX20, SNX25, SNX33, SON, SORL1, SP140, SPAG5, SPAG9, SPAST, SPATA6L, SPATC1, SPEG, SPINDOC, SPMIP3, SPNS3, SPOCK3, SPRED1, SPRR3, SPTAN1, SPTBN5, SRRM1, ST6GALNAC1, ST6GALNAC5, STAM, STAT2, STK10, STK24, STK40, SUGP1, SYCP2, SYNE1, SYNE2, SYNGAP1, SYNGR1, SYNJ2, SYNPO, TAF2, TAS2R9, TBC1D1, TBC1D14, TBC1D16, TBC1D25, TBC1D9B, TBCCD1, TBL3, TBX21, TDO2, TDRD5, TENM2, TET3, TFR2, TGFBI, THSD7A, THUMPD3, TIMELESS, TIRAP, TLL1, TMC1, TMEM132C, TMEM39B, TMEM74B, TMEM87B, TMEM89, TMEM94, TMPRSS15, TMTC2, TNC, TNFRSF10B, TNNC1, TOGARAM2, TPH1, TPMT, TPRKB, TRIM17, TRIM2, TRIM37, TRIM46, TRIM5, TRIM55, TRIP11, TRPC7, TRPM1, TRPS1, TRPV4, TSEN34, TSKS, TTC12, TTC28, TTC7A, TTLL1, TTLL5, TTN, TUB, TUBGCP2, TUBGCP5, UBA6, UBAC1, UBE4A, UBR4, UGT2B4, UHRF1, URB1, USP15, USP2, USP34, USP48, USP49, USP53, USP54, USP7, USP8, UTP20, UTP25, UVSSA, VAV2, VIPAS39, VPS13B, VPS18, VPS36, VSIG8, VWA8, WASF1, WDFY4, WDR20, WDR26, WDR75, WIPF1, WNK1, WNT5A, WRN, WSB1, WSCD1, XIRP2, XKR6, XPO1, YIF1A, ZBED5, ZBTB11, ZBTB34, ZBTB39, ZBTB40, ZHX2, ZMAT4, ZMYM6, ZMYND10, ZNF133, ZNF155, ZNF195, ZNF20, ZNF227, ZNF235, ZNF442, ZNF461, ZNF502, ZNF518A, ZNF526, ZNF548, ZNF623, ZNF644, ZNF648, ZNF649, ZNF672, ZNF713, ZNF74, ZNF77, ZNF780A, ZNF786, ZNF827, ZNF835, ZNF862, ZP1
